Gene lists read by software from the paper's tables and supplementary files (Rummagene). Names were converted to human gene symbols, whatever the organism studied; row order is not kept.

Genes (1366): IFITM1, FKBP1A, NCOA7, MAP4K4, HTRA1, NT5C2, DGUOK, CERS2, RC3H1, SERTAD1, FHL1, SLC39A8, L1CAM, COL9A3, DNAJB1, WDR26, CPEB2, CCBE1, CYP4F3, GRB7, MAP3K14, SCFD1, TRIM6, SERP2, HDDC3, SLC38A1, URI1, SACK1F, CDS1, PAK2, PRSS3, RASGRP2, SATB1, PRKCZ, PDPN, RIF1, USO1, SPATS2L, EGR3, SLC30A1, THBS1, MYC, ARHGAP12, GGH, RASA1, TPM3, TMEM42, CCL26, CLIP4, FHOD1, RRM2B, DKK4, EZH1, IL33, PRNP, DCP2, SEC24A, KRR1, CMIP, SLC25A13, PLGRKT, G3BP2, CLCA4, ECM1, BCAR3, CAMK1D, GRAMD1C, TGOLN2, TNFRSF10D, ADGRA3, HEATR5A, EID2, NHSL1, SLC16A3, NDFIP1, IGSF3, PPTC7, EIF2AK4, TNNT1, OXTR, CASP3, IKBKE, ABHD17C, TADA3, STK17A, LRRC8E, RBMS2, MAFF, FEM1B, GTF2H5, XDH, SHROOM3, LAMB3, TRAK1, ALOX15B, GJD3, TRNP1, GNE, IFNLR1, DAAM1, RNF24, BCL11A, KRT16, HMGA1, GCSH, FOXC1, TDG, DLG5, S100A6, PAM, IL20RB, B4GALT5, IRAK1, SLC34A3, RNF139, GRAMD2A, TPM4, ZNF365, RAB31, TBCE, MACROH2A1, LY6K, GORAB, DCAKD, RBBP6, KRT7, TPM2, ANO1, NAB1, SRGAP1, GTF2A2, ANOS1, ANXA11, FLI1, UPK1A, TIPARP, NDUFA11, KCNN4, PPP1R3B, CEP72, PUS10, NUDT4, RFLNB, SUSD6, AKAP12, RAB8B, GATA3, EHF, MAP3K8, OSBP2, TRIM22, GPCPD1, CCDC71L, KIFC3, HNRNPA0, RHPN2, FBXO9, ENTPD6, SPINK5, STK11, TAF13, TEX2, CAB39, SFRP1, PLSCR4, NFIL3, LTBP2, CASP7, MXRA5, RAB22A, RHOV, YWHAQ, KRT6B, FANCA, GPX4, ATP8B1, CAMK2G, EIF3F, SDC4, VPS37C, RWDD1, PTPRK, SCNN1G, BECN1, KLF7, PIK3C3, IFI6, TPCN1, DAPK1, DVL1, KRTDAP, LIFR, ARID1B, ITGB5, SYT8, CLN5, UPK3B, ZDHHC6, HACD2, ARHGEF3, BCL10, PRRG4, NMB, BRCC3, SLCO4A1, PRR5L, HYKK, CD59, DNAAF9, VARS2, NT5DC3, COTL1, MICAL2, RGS10, ENGASE, MT1G, ALDH3A1, CDC45, TP63, KANK1, DEPP1, KRT81, PDE9A, RNF6, BNC1, CEACAM1, THTPA, VANGL1, SRSF2, ECHDC3, IRS1, EPS15, SLC20A1, KLF10, PTPRE, PCDH7, ARMC10, TNFAIP6, CFDP1, TFCP2L1, ATRN, CXCL6, TMEM61, FOSL1, UFD1, GCLM, ACP6, CST3, SH3RF2, HIF1AN, AFAP1, TNIK, PHKA1, SPIN1, SPIN4, CDH3, KCNJ15, SNU13, FAT3, ST8SIA1, WDR54, SLC22A5, ECI2, NME3, PAX6, ELP1, NABP1, SMCHD1, R3HCC1L, CTNNB1, STARD5, APBB2, GNB4, PRDX1, SH2D3A, SMAD1, ERLIN2, APLP2, EMP1, PTTG1IP, SIDT1, TSPAN1, BDKRB1, FNIP2, ANK3, UBALD2, TNIP2, KLHL5, NID1, MDFIC, TRIP10, SPIRE1, CEP70, EHBP1, PSCA, OVOL2, SERPINB8, ITGAE, COL17A1, SIK1, CCDC6, TNFRSF10C, FAM3A, EMC3, NLN, BCL11B, RAP2C, CDC37L1, SLC6A11, FAAP24, VSIR, ARF4, C8orf82, SREBF1, DNASE1L1, SHC4, GLCCI1, METTL5, MMP1, ANKH, ARHGEF28, TGFBR1, SEC11A, REEP3, LPAR5, DUSP28, ABI1, LEMD1, SLC28A3, LYPD6, IGFBP2, RIOK3, ZFP36L2, MIOS, GNPDA2, KIF13B, HIPK4, DDB2, PDZK1IP1, GJA5, FAM107B, LEO1, MT2A, VGLL4, ITCH, COL12A1, SSBP2, ULBP2, CSNK1E, NCOA6, PRKCH, PLEKHA3, POLG2, C1orf115, EPS8, NOXA1, ANO4, INTS13, CCN2, PYGB, SSR3, TBC1D14, G2E3, ARHGAP29, COL7A1, RASAL2, SUPT20H, FBXL20, ZNF286A, HNRNPH1, KDELR3, ETS1, ZFHX2, NKRF, RIMOC1, FAM222B, APOL2, FAM3C, THBD, TNFSF15, FKBP5, KIAA1958, CCDC60, GLIS2, SCAMP1, CHD2, IMPA1, TSPAN5, AK3, HK1, PPP1CC, EGLN3, ADAM19, FBXO32, SELENOT, STEAP4, SEMA5A, DIDO1, CASQ2, TMEM116, BARX2, PTPN4, GALE, PPP1R14A, APOBEC3B, TLCD1, HK2, SFR1, CCDC150, NUDT21, SVIP, CTNNAL1, FAM120C, GPATCH2, LRAT, MYADM, RALGAPA1, SLC35E3, DUSP4, CAMK2N1, COX20, MALT1, MFHAS1, FGD4, UQCC2, MT1F, RAPGEF3, C1orf21, SOCS2, CCND1, PRKCQ, VGLL1, PHOSPHO2, ATG16L2, PABPC4, SEMA4C, PHC2, HACD4, CCNJL, TPD52L1, PHLPP1, SKAP2, BTC, PLAC8, SCNN1A, KCNJ3, DIMT1, STEAP3, PTPN12, KLHL29, RAP1GDS1, CCDC90B, ZFP57, CA2, NQO1, MMP10, AFG2B, TPP2, CCNDBP1, PNMA1, ARHGEF37, TMPRSS2, TKT, PDP1, SMAD3, ENO1, SLC26A2, ESYT2, IRF2BPL, CTSC, OSMR, NET1, ITPRIP, SYTL2, IAH1, TACC3, LGALS1, IRX5, MGAM, DOCK9, SIGIRR, GLDC, PHF20L1, SERPINB13, AP2B1, CDH4, BBS2, ASAH1, TUBGCP4, SLC35F2, ZWINT, CAVIN2, MYO10, SUGP1, IL13RA1, PLSCR1, DENND4A, ZBED11, IGFBP6, DUOXA1, TLCD3A, TMCC1, SLK, CHMP1B, TCF7L2, MRPS6, RAB20, ORAI3, ATP1B1, ERLEC1, RIPK4, ZCCHC7, MAP3K4, SPAST, PEX13, ALOX15, PHLDB2, PRUNE1, CYP2R1, ARL8B, CH25H, WAS, DRAM2, SEMA6D, FAM171B, ZNF107, ZNF488, PPP3CA, HPCAL1, WWC3, ANXA5, SLC40A1, TRAFD1, F2R, SLC16A14, OSBPL10, SRPX2, CDK6, C19orf33, LAMC1, DAPK2, SMOC1, RASGRP1, BLTP3B, CBR3, LEPR, RCOR1, AOX1, PROSER2, MYEF2, EIF4B, ARSI, RHOF, LONP1, FAT2, PLK2, EFHD2, SPMIP5, NANS, FOXO3, NFIA, CFLAR, FUCA1, TSPAN2, SIX2, ANKRD52, TTYH2, HSBP1L1, CYP1B1, UBASH3B, PLPP5, CD58, HSD3B1, ADIRF, ILKAP, SDR16C5, RALGDS, MMEL1, BCL7C, PCNT, DKK1, UTP18, TK2, RPL10, GNAI3, TRIM2, RASSF6, KCNC4, TMEM50B, TSPYL4, PAK1, PRDX5, BTG1, CNIH1, TP53I3, SERPINA3, DUOX1, DALRD3, RTN4, CCL20, TMEM71, ABTB3, CLU, HES1, CDK14, NUDCD2, KLHL12, KLHL13, FARP1, USP15, STK39, USP53, WHR1, CXXC5, MFSD1, MYL12A, TRMT11, RRP1B, NMT2, HERPUD2, ADAMTS1, FZD10, PARP4, CCDC50, CLSPN, HRH1, USP37, LTA4H, BTBD8, TMEM125, TDRD7, ZMIZ2, RAMP1, ELF4, PARD6B, MT1HL1, ZNF627, ARPC5L, TIPRL, VEGFC, BLCAP, PCED1B, MOSMO, TIMD4, ATRAID, CREBL2, SYNPO, TMEM14A, RETREG1, SEC14L2, CRLF3, ABCD3, COL8A1, AKAP1, NAXD, CYRIB, BTBD3, AGFG2, PDCD4, BMAL2, POLE4, TRPM7, ACER3, APOOL, SLC2A9, ERAP1, WDR47, COBLL1, CMTM7, CABLES1, SRSF6, NGFR, PFKFB3, KLK7, SH3RF1, PNPLA3, CELSR2, CDC73, PPP1R26, ERCC1, FGFR3, CD109, CIDEA, DPCD, INHBA, TMEM230, RAP1GAP, CEMIP, EHMT2, S100A10, CLPX, SERPINB3, CLEC2B, OSBPL9, TNS4, PRDX6, STXBP1, DTYMK, TSPEAR, DLG3, AKR1B10, CD44, TC2N, PLAT, DOCK4, CRACDL, SESTD1, SLC16A5, TRAPPC6A, TMTC3, RBM47, PIGG, GNA12, KIDINS220, TINAGL1, FOS, SLC26A6, COBL, EPCAM, SIAH2, GTF3C5, CASP9, SRA1, ACVR2A, ERMP1, NETO1, MSN, VDR, AQP11, TSPYL1, MCM3, AHR, DSC3, DNAJB6, ADSS1, SLC35D2, JKAMP, SP100, DOCK5, DDOST, USP25, MTCL1, TNC, HS6ST3, FAHD2A, BHLHE41, FGFBP1, CHCHD6, PHGDH, POLB, PPM1F, MAP4K5, ATXN10, MRPL24, PLXNA2, CSNK1D, GLUL, EIF2AK2, SPRY1, C3, PDK3, CST6, ZNF697, CAVIN1, ODC1, NTRK1, SF3B6, TCP11L1, PRKAG2, RFTN1, DENND4C, FAM228B, BCAT1, PLLP, SMS, GLI3, UNK, STK26, MARCKSL1, ABCC5, EID1, MMP9, LOXL4, SLC26A4, ALDH3A2, CELF2, WNT3, CAT, XPC, ARHGAP10, LRBA, GNPAT, TINF2, THRB, IGFL1, CD82, TRIM69, HSPH1, HSF2BP, GDF15, TMEM8B, SGMS1, JADE2, MPV17, ABCB7, FOXA1, ERI1, ANXA4, MBOAT2, SMIM15, JAK2, FOSL2, TBC1D5, ALDH4A1, KLF9, SOAT1, DNMT1, AP3D1, ABCC4, GCNT1, GPX1, FOXQ1, RDH11, BORCS5, TIMP3, PHKA2, SLC8B1, BABAM2, IFITM2, ZNF638, GJB6, RUBCN, PIP, MAOA, PHLDA2, HERC5, PDLIM4, COL4A2, EPG5, ORAI1, EXOC3, ATP11A, MKNK2, CAPN14, PIM3, BZW2, HLF, ANAPC7, RASSF5, CYSRT1, RHEB, NANP, RESF1, TNFAIP2, LBH, GPR39, TXN, SERBP1, IDS, SERINC5, CFAP263, IFT172, ECH1, TUSC3, SERPINE1, CDC50B, CDC42SE1, TSPAN13, SVIL, ADAM17, FAS, PJA2, SORT1, HPS3, CYLD, EHD3, STARD13, SHROOM2, TARS2, MMP28, ATMIN, NDUFAF3, PTGER4, AASS, FCHSD2, PTGR1, SERP1, CLDN7, TLR5, ZNRF1, FERRY3, ATG7, CFB, FOCAD, TRPM6, METTL27, GKN1, KIF23, GSR, SERPINB1, S100A13, RALA, DDIT4L, SLC52A3, LRRC73, AKR1A1, CPNE1, MSMB, SOS2, POLD4, SLC9A7, SUMO2, DUSP1, SLC15A4, MAP2K1, INPP5F, ZSCAN9, NAMPT, IL13RA2, CERS5, PLS3, PRSS16, SLC12A6, GSTO2, SSPN, CCDC80, PITRM1, TBL2, GADD45B, TEX9, CMTM8, ZC3HAV1L, PHYH, BCAS4, GIT2, SNX29, OPN3, BAG4, RNF114, MITF, PHACTR3, CWH43, HAS3, GOLT1A, GOLPH3L, KRT6A, QNG1, SF1, ANXA3, GMPR, ABCD4, RAC2, METAP2, INPP4B, LTBP3, LIMA1, PPP2R5E, ZNF134, KLHDC2, PIK3IP1, MPHOSPH6, NR2F6, THBS3, HABP4, ITGA2, P2RX5, POFUT4, TWSG1, MSRB2, GCHFR, CD164, WWC1, ERG28, NR4A2, PLEKHA1, ORC4, LAMA3, YAP1, OAS2, ELF3, TAB3, PIGX, ITGB6, AKNA, SLC9A1, IGF1, FYCO1, PCGF3, PIR, TRERF1, RMDN1, PPP1R35, FBLN7, PIK3C2A, BAIAP2L1, C11orf24, CLK4, NRP1, HADHB, BACH2, MIDEAS, PPP1R15B, SND1, B3GNT2, SLC22A4, UBR5, ENOSF1, MYO1E, EGFR, IRF5, RALGPS1, ADGRE2, PAPOLA, C6orf120, SEC23A, YWHAZ, MYCL, SNAP23, DAZAP2, NDFIP2, SLC25A3, RAC1, SOCS1, SNX6, TMED5, IFNK, OSGEP, PLEKHA2, MYDGF, CREG1, MT1H, C1QTNF1, TRIM21, FEZ1, PLEK2, GSKIP, WNT5A, FRMD6, SRSF10, HMGN4, GDPD3, UBXN10, SLC38A2, ERP27, CEL, CAST, EML2, XPR1, ZNF326, FBXO34, S100A4, MSL1, KCTD5, DUSP6, CAAP1, SLC16A1, CDC50A, FLG, GLOD4, TENM2, SEMA3C, GLG1, HYAL1, RBMS3, RBM17, ZNF18, ADTRP, MAP3K5, FKBP1B, ATP7A, UACA, PPFIBP2, KCNJ5, CARMIL1, MALSU1, ROCK2, ZMAT3, NUAK1, CANT1, CISH, TMEM164, TOB1, PXYLP1, MFAP5, ORC6, KLHL36, MKKS, KIF3C, CPNE3, TNPO1, TPCN2, CD55, INPP1, ALDH3B1, LAMA4, ESRP1, GJB3, TMEM144, PRICKLE1, NGLY1, ENTPD3, HMGA2, CDC42SE2, C16orf46, TMEM216, FAM20B, NFE2L1, PPIF, NT5E, CCNI, IRF9, LXN, TPM1, AHCY, LRPAP1, SMIM19, SYNPO2, NCOA3, NDST1, MTCH1, YBEY, SSH2, ALAS1, MYLK, CLDN4, ANKRD50, LITAF, ACOT13, MTSS1, LGALS3, ADGRF1, KANK2, ABHD17B, CEP68, TFPI2, IFITM3, ASCC1, SLC67A1, PRP4K, P4HTM, HOXA1, WASF2, PNRC2, LURAP1L, CMTM6, F12, PSMG4, ARHGEF12, TET3, UBE2K, NRAS, GJB2, ZNF644, LOC389831, TNFSF13, EPB41L1, SLC6A15, ASB1, RNF144B, PIM1, CHST2, RNF169, INPP5D, KCNK6, LRRC3, C1orf226, SRI, SH3D19, PABPC4L, PRKD3, VEZF1, NUBPL, FBXL18, SPINK7, MPZL1, UBE2H, JADE1, SDK1, PPP4R1, PDIA5, NOD2, CENPU, TADA2B, RBMX2, VAV1, SIRT1, UBE2Z, IRS2, TCEAL3, CRB3, ARMCX3, DUSP10, ABI2, ITGBL1, IMPDH1, REEP6, SRSF1, PMEPA1, RBBP4, AKTIP, MAP3K20, TIMM23, TAF12, MT1X, SERPINB6, RAB11FIP2, FOXO1, TRAF5, ESD, SLC49A4, ELK3, TPBG, PLA2G4A, ZDHHC4, SOX6, PADI1, SORL1, ARHGAP5, INTS8, ARID3B, DPP9, CALHM5, GALNT7, SHANK2, MGAT5, ARPP19, KLC1, KLHL27, G0S2, MYLIP, LRRC31, LPAR1, TRIM7, ST6GAL1, ZNF33B, TTC7A, OSGIN2, PTGES, VPS26C, PKD2, IQGAP1, COL5A2, EDNRA, PTGR3, EPB41L4A, FAF1, TRIM8, TRIOBP, TRIM13, PROM2, SLC48A1, HSPA2, MIA, SLC35A3, ANKRD28, CASP1, MREG, ZC3H6, BORCS7, TRMT6, ALCAM, FBXW7, MGARP, FAP, TATDN1, CHST6, CDC42EP3, LENG9, TRAPPC3L, MPRIP, FTSJ1, NR3C1, RAD18, STARD4, MBNL1, SELENOH, LSS, MAPK1, FOXN3, CLDN23, ICA1, HDHD2, CALML4, AMMECR1, MKRN1, TRIM27, ABCC3, GCNT3, SOX1, TGFBR2, AP4E1, UQCRC1, FHL2, PPARGC1B, WBP1L, MAML2, SFN, SERPINB4, OLA1, C11orf96, BICD1, RTKN2, ZG16B, NEDD9, GALNT3, NPNT, STX7, ATXN1, BIRC3, TTC27, RDH10, AGFG1, CAP1, LRP12, CMC4, WDR45, NTHL1, TBC1D9, PALMD, ZNF106, FDCSP, NTPCR, CTSV, FAM114A1, SESN2, DKK3, RIN2, GPRC5A, DUSP14, MYRFL, ICAM1, DSE, MCFD2, RALGPS2, GPC1, STON2, ID3, CIRBP, PLPP2, LAMC2, IFFO2, ADAM8, WNT7A, MYB, FAM43A, C21orf91, ARPC5, IGF2R, SPTLC2, ARRB2, RUNDC3A, CDCA7L, ICAM3, NIPAL3, ADAM15, ZNF362, TXNRD2, DPP4, KTN1, IER5L, PLIN3, LCN12, ZBTB38, NAA25, SIK3, ATF1
Column: Data_Sheet_1.xlsx-AD_in_vitro-Unnamed_4
Caption: because the sample size was sufficient. Genes identified by different algorithms are shown in **Supplemental Data File 1**  Click here for additional data file

Genes (1060): NAV1, SOCS3, MOG, CFAP57, MYEF2, SNCG, SLC39A8, HYCC1, CCT5, PTPN4, ANXA6, IL1R2, PLAUR, TNFRSF10C, DMGDH, GPR155, UBR4, PTPN12, PERP, UCKL1, GJB4, SPRED2, SCN8A, BICC1, DNAH3, TM4SF1, NR4A1, SRCIN1, MS4A6A, KLHL41, CYBB, ARNT, FRMD3, INSIG1, DTX3, NEK10, VEGFA, TMEM239, SLC16A10, USH1C, EFHC1, SP100, P4HA2, MYDGF, KYNU, DHX57, OPRM1, LRRC25, GALNT5, NALCN, DNAJC21, ILRUN, FOXO4, IER3, INSYN2A, RAB1A, MACC1, CCL28, EMP3, CSPP1, CCDC17, LZIC, LAMTOR3, HBEGF, ARHGAP39, MKRN2, TEX28, ANGPTL4, ERN2, H2BC12, FCRL2, RETN, GJB6, SGSM2, CSF1, GPR21, NFYA, LCP2, SNX21, NET1, ZNF563, GRHL3, CACNB4, DUSP5, ZYX, RNF130, PASK, RIOX2, PGPEP1, AKAP12, KLF4, POU6F2, TMED2, CDC25C, TRNT1, CTDSPL2, FXYD6, CCDC9B, ANKRD22, ACR, MYL9, KCTD21, PMFBP1, DSG2, LCN15, LANCL3, LRRC32, ODF2L, ICAM1, CLEC7A, MME, VASH1, PML, FPR2, KITLG, TXLNB, ETS2, HS3ST5, LCN8, LDHA, ALDH1A3, MED13L, SLC26A7, DSTYK, NPTX1, CFAP90, CAPZA3, CST7, SERPINB2, DCAF8, GNG2, OR5H1, IL22, STX6, GPD2, FOCAD, TF, FZD5, ANLN, NSUN7, GRIK2, IL1A, BCL2L15, DSCAML1, PCDH15, SLC35G2, LYPD3, KLHL34, GPRC5A, IGSF10, CFAP410, ZFHX4, IL1RN, GJB1, PTHLH, SGPL1, BDH1, CRISP1, KLF3, ARL5B, PDLIM5, EHD2, PTGER3, RLBP1, EPHA7, IGFBP7, DKK1, CFAP52, DAAM1, HDAC2, DNAH5, WDR27, HEATR5B, PMP22, CHSY1, TPM1, CFAP69, CTTN, LYPD1, ABCC6, MTHFD2L, IL33R, DEFB1, GDF15, UBTD2, TP53AIP1, PDE8B, DGAT2, CD177, CA5A, PPA1, BMP7, ANGPTL3, TUBB6, UTP14A, ICOSLG, AIF1, CD69, TFE3, RIMBP2, TTC28, SLCO5A1, YPEL1, LIPH, UGT1A6, SLC6A16, INCENP, PLAAT2, LRRIQ1, CCDC24, SPRR1B, UFSP1, FBXO5, CXCL6, MRPS5, RC3H2, CEBPD, SOX4, CXorf58, TGM1, DZANK1, GUCY1B1, FCAR, TAF11, LMAN1L, TXNIP, FDXACB1, NUDCD2, WWC1, PLAU, VXN, CDH4, AGPAT4, CLDN10, BEND5, ARPC4, RHBDL1, CXCR1, TMEM67, H1-0, CLTB, MECOM, UPK1B, IER2, MED28, SUFU, MICAL3, LILRA6, SNED1, DNAJC12, ADAM32, IFT122, PRELID3A, TTC21A, ADAM17, SPATA6L, KBTBD2, CARD14, CD59, ST6GAL1, ASS1, CALB1, DDR2, SCGB3A1, DLL3, PPP1R12C, RAB27A, ACACA, CCDC13, SLC27A5, EFNA5, FARP1, CADM2, SEZ6L, HEMGN, PECAM1, CARNMT1, GJB3, LRRC61, GNLY, KRT7, DUSP1, BPIFC, ID1, BHLHE40, RPL7, LILRA2, S100A2, TMEM171, ORAI2, CEP135, PECR, RNF39, TMEM232, FCGR3B, ADAM15, SEZ6, SLC26A1, SCGB1A1, H2BC9, B3GNT6, ARHGEF12, UQCRB, ODAD1, HYDIN, SRPX, ARRB2, TMPRSS11D, ART3, PLK3, DNAH10, EP400, CFAP157, YIF1B, SZRD1, DCLK3, NINJ1, PLG, GCSAML, METTL6, BCL2A1, RCHY1, RECQL5, KCTD4, CLDN15, RNF181, TEAD2, FCN1, PTPRM, CALCA, NDRG1, PRSS12, MRC1, HHATL, KATNBL1, RTKN2, STARD5, PKIB, LAMB3, CDC42SE1, NAMPT, OPTN, PPP3R2, SLFN5, EXOC7, ID4, CDC14B, MYLK, FHL1, RHOB, MMP25, FCGR2C, NOVA1, ACP3, AKIRIN2, SLC25A37, H3-4, VSIG10L, MXRA5, ADCY2, S100A8, PLCH1, SLC52A1, RHCG, ST8SIA4, OSGIN2, CUL3, ELF1, CTSC, ZNF736, LGALSL, FMNL2, ZFP36L1, CYSLTR1, BRINP3, CCSER2, ZNF440, STEAP3, SLC22A3, G0S2, BATF, RUNX2, WDR49, PLK5, NRXN3, TBX2, CCR1, FOS, ITGA9, CFAP299, NFATC1, TIMP1, LHFPL1, EHD1, SGCA, PPP3R1, PHLDA2, CMTM2, EPHA4, SOWAHA, CEACAM6, GOSR2, SPEF2, LILRB4, VIRMA, YARS1, PHLDA1, LRRC27, CARTPT, FLYWCH1, AIP, UBE2F, CYP1A1, SLC2A3, SYNE1, CELF1, DNMT3A, JMJD1C, VWA3B, UNC5C, HPX, SOSTDC1, PPP1R11, LMOD3, MYC, WDR93, MAPK15, OPRL1, PCDHAC1, ODAD2, FOSB, VIPR2, FBXL6, AJAP1, FOXR2, AMMECR1, LIF, KRT13, NR4A3, GPX5, MUC12, S100A16, HERC1, GRM7, ULBP2, TNKS, KRT14, NFKB2, COLGALT1, CMYA5, CCDC40, C2CD2L, MYO16, CA2, GIPR, RHOG, BACH1, C21orf91, CISH, ITCH, HPR, SPNS2, TSEN15, AQP1, CACNG5, SMAD5, PDCD1LG2, DMPK, ABCC11, IDUA, CLMP, RNF217, SH3RF3, CFAP58, SLC4A8, NUP54, CCNB2, ICA1, ERO1A, LHX5, LILRB1, CEP83, KALRN, NRG1, APOBEC3B, GYS2, PLIN5, CRK, TIMM13, RCE1, PYGO1, CARMIL1, BSND, ASAP1, KLF12, KLKB1, CEL, IL6ST, FOSL2, EMP1, ZNF853, SRGN, STX3, LEKR1, TEX15, STK26, ABCA1, ZNF474, BEST4, SLC16A5, SSTR5, DYNC2H1, PRDM11, CD93, PATL1, SPRR1A, PRSS21, GJB2, CYP46A1, PTGS2, CLGN, DENND4C, CREM, TEX13B, TPD52, RBM7, SHANK2, CEACAM5, ACSL1, TPM3, ICA1L, PCGF5, TNRC6B, S100A12, LSM12, NTN1, WAS, CXCR2, FBRSL1, PPIC, SCRT1, ITGB3, MINAR1, DZIP3, NCF2, TCP11L2, SPESP1, ATOH7, RALA, TFF1, ZPLD1, AGAP3, ANKFN1, TNFRSF18, CPA4, RBM20, MCL1, LDLRAD4, FAM81A, INPP4A, SIM2, MMP12, LPAR1, CHKA, GUCY1A2, CFAP74, C22orf15, F11, ALDH3B2, POLR2F, TCN1, SF1, KRT24, OSMR, FYB2, UBE3D, IL17A, ST3GAL4, PDE4DIP, UPP1, HSPB8, PRDM1, DPT, FAM89B, TGFA, OTOS, MAFF, LRRC36, BMAL2, NEK1, EDA, RRAD, TOGARAM2, MOK, DTYMK, WFDC6, ADGRG3, ZNF837, FBXO32, CLP1, ERGIC3, MAT1A, PNLIPRP1, SIRT5, CLEC2B, TPSAB1, SCARF2, RIT1, SLC38A4, NUDT7, CLEC4A, PLEK, NUP188, LOXL2, ZNF644, FHL2, MXD1, ORM1, VPS26C, GADD45B, TPM4, PTPRE, TCIM, MPZL1, DIPK1B, MSRB3, KCNK1, GCNT3, DNLZ, UBE2S, CEACAM7, SERPINE1, LMO2, SEC14L3, IL19, BCAT1, RNF144B, CLCA4, SIK2, KLC3, PSG3, KCNS2, RAB35, PDGFRL, AKR1B10, S100A9, TNFAIP3, GIMAP4, MGA, KLK13, SLC7A11, RHAG, GAREM2, CASP12, FANK1, FAM47E, SIKE1, ENPP5, CCDC30, SLC7A5, C18orf54, SAG, LTK, ATE1, CSF2RB, IL6R, PLTP, HGD, DNAAF1, SP1, BAG1, SPC25, NR2C1, PLXNC1, CD22, SERPINA1, CD96, SLC25A35, ADAM22, MNDA, CCDC148, YIPF4, CCDC28B, RASGRP4, B3GNT7, ANXA1, BID, NGB, ANKRD18A, FOXE1, TNPO1, SH2D1B, POU3F2, ANKUB1, RNF208, DR1, FAXC, PPM1H, MCM3AP, SPRR2B, CFL2, RDH10, NUP50, UBALD2, STAT5B, PALS1, HHLA2, CFAP45, DNAJB9, WNT2B, CCN1, IFT27, ARPC5, SLC6A13, ODAD4, DRC7, PTPRT, SH2D1A, WNT5B, IL25, PLXDC2, MAP1A, COLEC12, DYDC2, GREM1, UTY, PGK1, STK17B, TRIM7, TCEAL9, SCEL, RHOBTB3, TMBIM1, HAP1, DZIP1, IFI16, CLMN, CIMIP6, RBPMS, FOXH1, CACNB2, BCLAF1, CAPN8, TMEM86A, DNAH11, BTBD19, IL12RB1, CEP126, FAM241A, DRC8, FMN2, IGFBP3, NFIL3, FLCN, UBE2QL1, SOBP, ASIC1, AK9, BMP2K, ST8SIA1, DNAH1, SPAG8, SYT12, LHB, NCK1, CLDN1, C21orf58, ITGAM, ENDOV, VAMP1, CLCN4, INPP5E, SPEG, H2BC5, SULT2A1, ADGRG7, HUS1, PLAT, LRRC46, BCL6B, ADAM9, CSF3R, DNAI2, ADAMTSL1, PTGDR2, GREM2, CABS1, H1-2, CCDC78, SLC25A4, STRAP, RFX3, FOXD3, PADI1, RRM2, ZNF544, ATF3, GNAI3, GPX2, DUSP10, CYP2C8, JUNB, SFN, LCA5, KLF15, HLA-DPB1, MED8, BCL10, KRT6B, DLX6, GGCX, JPT1, ACADSB, ASPN, CSMD1, FNIP1, ZNF76, ANKRD40CL, CDON, FCER1G, ZBBX, CD55, ZFP36, ZNF114, TIMP3, CAPS2, NFAM1, LAYN, COL9A3, ZSCAN30, SUSD2, CTTNBP2NL, GSG1, CALR, VWA1, LY75, CFAP46, SOX7, PITPNM2, CACNA2D4, GPNMB, FAR2, SLC5A9, P3H3, MMP19, PEA15, LOX, GNE, LACTB, CALD1, DENND6B, NR1H4, GRM2, GOLIM4, LY96, SIGLECL1, SIPA1L3, AGBL2, ITGBL1, PPIL6, FLG, ACCS, KLK10, FCGR2A, RNF19B, DLEC1, PCNX2, DTHD1, ZNF709, PLS3, PPIA, SNX29, CLIC4, OLR1, PCNP, SOX15, SGK2, ATM, PTGES, TLR1, SGTA, DHRS7, F12, IRAK2, DUS3L, MYLK3, FFAR3, DRC11, SYTL4, MAMDC2, D2HGDH, SRXN1, TMEM71, COL28A1, PAX8, RIPK2, GRM8, GAS7, LIPG, CEACAM8, TMEM63A, PCSK5, SCPEP1, B3GALT6, KLK8, ARSK, HOXD10, ARMCX4, AXDND1, C10orf67, HPSE, AGTR2, KCNT1, CCNL1, RGS10, LILRB2, TIAM1, DNAH12, SMG6, DYNC2LI1, GOLT1B, OR2H1, FCHSD1, DNAH9, CD44, EREG, TLR4, NCOA3, ISM1, LYPD5, SPRR3, ZNF185, DUSP6, PDE4B, CFAP100, BPI, KRT23, TSC22D2, CLEC5A, SRGAP3, CNTD1, SERPINB4, LIMA1, APOA2, TYROBP, TMCO5A, DENND5A, HSPA13, NLGN4X, ZNF618, PTEN, IL20RA, HPCAL1, RETREG1, KRTAP19-3, CELF3, FRMD6, METRNL, PIF1, ST6GALNAC5, CSTA, FKRP, CWH43, TSPAN9, FGF16, NPTX2, EFCAB6, GRAMD2A, FAM110D, CAMSAP1, EML5, CDKN1C, FAM149A, BRD3, C1QTNF3, KLF6, ANO1, TAFA4, FHAD1, ZNF688, PTP4A1, EGR1, ZBTB20, LIN7B, PYY, FGFBP1, MSH3, MED26, RAB32, DZIP1L, EHD4, ETHE1, SNX15, THBS1, LITAF, DNAH7, ZBTB7B, KRT6A, RAB21, CACNA1G, WFDC9, ANTXR1, SYNPO2L, VWA3A, HAL, MED4, FER1L5, DTNA, CNTNAP3, CBLC, DNAI1, STRBP, FABP5, CXCL2, FFAR2, CFAP96, LARP4, ADAMTS9, TTLL12, SLC11A1, FSTL3, SBNO2, SACK1A, H2BC1, IRX5, GAREM1, HRH1, PAPPA, ERVH48-1, ITGB6, IL2, CTSV, SOX18, FA2H, C2orf81, FAM199X, TAGAP, MMP26, DUSP7, ICAM2, SEC14L1, GLB1L2, SLC13A3, ELL2, HOXB3, MFHAS1, SPAG16, EGR4, FPR1, CORO1C, AFF4, CFAP107, ZNF552, ASB11, PRKAG3, MIPOL1, CROCC, SERPINB13, FOXF2, WIZ
Column: Data_Sheet_1.xlsx-AA_disease-Unnamed_4
Caption: because the sample size was sufficient. Genes identified by different algorithms are shown in **Supplemental Data File 1**  Click here for additional data file

Genes (1128): TLR4, BMP4, BRD3, SPAG4, MXRA7, FYB2, OR5B2, OR4K14, CCDC3, GDPD2, DSEL, ZNF432, SCNN1G, HES3, N4BP2, RTCB, GPRIN3, KCNMB1, PLPP1, ATP6V1B1, TRIM31, MTFR1L, HLA-DMB, DGKK, RAB5A, HSPD1, PPP3CB, LRRFIP1, ZZEF1, PSORS1C2, KLHL26, OR14A2, PPP1R9B, SLC30A9, NUP58, SPINK5, GPT, ACP2, TBCC, MAGEA4, TRIM37, GRAMD1C, AKT2, DCBLD2, SERTAD2, CXCR2, MIOX, CALM3, ADAM17, SLC7A2, FAM185A, USPL1, SLFNL1, ACR, ERBB2, KRT40, PXK, IFNA6, WFS1, PNPLA3, LYLDT1, KRTAP11-1, ADAM21, SORBS1, MRPL10, PIK3R3, SLC2A1, PTPN1, MAD2L1, NOS2, DENND5A, NCAM2, TRIM45, NMNAT3, KLHDC10, KLHL5, P4HA3, ZNF397, MEX3B, RGMA, CHST15, MYL6, TMEM196, HBB, PSMD12, IDH3G, FLVCR1, CTNNAL1, SERPINB2, RTKN2, SPECC1L, TRIM52, CPPED1, SPATS2, RFC2, ENO3, ZNF77, FGD3, NSMCE4A, CYP4X1, BCLAF3, TBX6, CALML4, GCNT4, ATP2A2, RHOB, CHIC1, FAM43B, SETD2, BTG2, MAFB, STK24, MORF4L2, LETMD1, GLYCTK, SERINC5, ZNF460, DNAH10, C1QTNF4, TRMT10C, DNAH2, RARS1, DENND11, CYP4F3, NFYB, CRYGD, RAP1B, VTCN1, UNC119, NXNL1, OR1G1, IFT27, DDR1, MEGF8, PDCD1LG2, COX7A1, CD164L2, SSNA1, MYLIP, SSR1, ARHGAP27, RAB8B, RIN2, SPOPL, DFFB, IRS1, HPSE2, PCP4, CLEC20A, ME1, STS, EIF3J, ZC3HAV1L, BTG1, CTBP1, CLCNKA, LRATD1, KRTAP10-12, KCNQ3, N4BP3, MED25, RFT1, PCK1, PDZK1IP1, CD44, IGFL2, ZKSCAN8, N4BP2L2, DNAJC22, SIN3B, FAM169A, FOXRED2, ANAPC1, RAVER2, CA2, EBP, ROMO1, TBC1D13, CNIH4, CKS1B, NEDD4, SPTLC1, SPINK1, MIEN1, TIMM17A, ZNF843, ZFP30, TFCP2L1, EPB41, SET, HTRA4, AKAP13, CDH26, ADGRG6, NACC2, POLR3D, ACOXL, RAD54B, CNN1, GATC, TMED1, SGSH, TSPO, ZNF44, NUP155, PDE11A, ZDHHC9, MEDAG, MRPL18, MAJIN, SIM2, TACC3, MBD4, SIX3, CD70, EXTL2, NASP, FXYD3, CC2D1B, RDH10, EZHIP, MRPS17, CITED2, PKN3, CTSD, RGS17, SHROOM1, SMOX, STK33, MYH15, GNPAT, DNAH5, EME2, PMFBP1, ELOVL6, GPR156, PRDM9, CYP27A1, PNPT1, WWC2, B3GNT3, YIPF2, DYNLT5, MMP11, NINJ2, LY6E, KLHL3, CD274, BTBD3, SPRYD7, TNS3, RFLNA, NDUFV1, FBXO42, MED15, HCN3, CLDN7, PDPN, TRMT112, DSG3, ECI1, LDHAL6B, AKR1D1, CBFA2T2, IGFBP2, ANXA3, H2BC1, DRC7, MAP2K4, FAIM2, TMEM45B, TP53I11, GRB14, PLA2G5, SIGLEC16, RAB11FIP2, BCAR1, LCE2A, TAS2R4, DKK3, SYPL1, TIGD5, ALOX15, SMIM8, CSNK1G1, CTPS1, MPRIP, INTS1, S100A6, DPP4, CTSL, TRMT44, RREB1, SLC38A1, RPL3L, EIF1AX, SORD, POLR2A, METTL3, IPO5, PIK3R4, DDIT4L, MTHFD2, NADK, APLN, OTUD3, SYT15, CFAP36, CLSPN, ABCB5, HTR2C, RPL27A, PARP2, TBL2, NUCLEOLIN, CCND2, BPIFA2, TDRD10, B3GLCT, DLX5, STEAP4, IFRD1, CES2, KCNV2, RAG2, FOXH1, PGM3, CDCP1, JMJD7-PLA2G4B, LMF2, POSTN, SDC4, COMMD2, ATG7, BEGAIN, RAD51B, VAV3, AGMO, AAK1, MTG1, F9, FMO3, ECRG4, TJP3, KRT6A, SAXO6, PPP2R1B, HSPA1L, LTBP3, OIP5, CYP2U1, TESC, RAB17, PTPRS, ITGA11, CCDC12, CCR5, LMOD1, ZNF135, CYSLTR1, VPS33B, FAM181B, KDM1B, LCE3D, OR2B2, SLC7A13, XRCC4, RELCH, DUSP23, PRKD3, PAH, TEAD1, HS3ST5, GAS2L1, PRKCE, SIRPB2, REV1, TPO, CCNL2, CCT2, PDZD2, DLAT, AVL9, KRTAP12-4, MNT, GPR87, SIN3A, SCRN1, C10orf95, MPG, ARSB, API5, ANO1, ZNF445, PLXNB1, WDR81, MC3R, SERPINE2, OR2V1, UXS1, MORN1, ZFYVE16, MTTP, PLEKHF2, PSMC6, TRAPPC6A, SP7, C8orf58, MRM1, LPO, RUBCNL, EYS, ECM2, PRELID2, SLCO3A1, FGL2, SPCS3, GP5, CAMTA1, SKP2, KIF16B, KNTC1, CDH8, SNRNP40, FAF2, ITGA10, KCNK6, MTSS1, CWC22, P4HTM, IGFBP3, FBXW2, SOX18, TFDP1, VPREB1, DDX24, CLPB, NOC3L, TNRC6B, NCSTN, WEE1, JCHAIN, EBLN2, PRORP, NEK9, MYLK3, HIC1, COMMD10, CBFB, SKAP1, OGFRL1, BBOX1, ZNF93, RBM6, TGFB3, ZIC3, PCF11, PRKCB, DTWD1, LRRC1, CEP20, FOXO1, RABEP1, TPM3, CYP3A43, DIP2B, XPR1, DUOX2, ISOC2, RNASET2, MFSD6L, RAD23B, NXPH3, QKI, RAB27B, DPM3, SNRNP48, RBFA, SNRPE, FBXO44, CEBPG, ITGA7, OR5D18, KDM3B, SLC5A4, SSTR3, MAGEB6, CHCHD10, GJB2, TMEM217, ZSCAN26, RFC3, GPR162, NPAS2, PLAAT4, LIX1, PTGER1, MYO1F, OR51I1, PLA2G4F, IFNA16, SVIL, CTSG, KLHDC3, FABP3, SLC25A10, KRTAP20-4, PRR11, GPR32, CCR7, PARS2, NDEL1, C3orf18, RBP2, BRSK2, MTHFSD, PTAFR, SEZ6, RAET1E, GGCT, GSX1, MPIG6B, OR5M3, MRPL34, CORO2B, OR6A2, GINS1, VWA1, GTF2E2, PROCA1, SLC43A2, RNF7, MIOS, HOXA6, STAT5B, MRPL1, ZNF444, PSMA7, GNB1, KLF16, SNTA1, MYO10, RNFT1, WWC3, EFNA3, BOP1, PATL2, ATXN1, ATIC, KIF20B, YBX3, TAC1, BTG3, SLC44A1, ST3GAL5, ANKRD18B, TRPV4, TTC7B, ATP6V0C, IL33, SPIRE2, SS18, UAP1, ZWINT, IL36G, ARSJ, PRPSAP2, HMGB2, CCNF, GGN, ELP4, PROM2, DIPK2A, FBXO5, DNAAF9, PODXL, ELF3, KCNS3, SH2B1, NSMAF, DNAJC30, SLC25A42, LAGE3, GCAT, TSN, PTCH2, HSF2BP, VPS26C, LIMS2, IGF2R, CRYL1, CABIN1, AADACL4, SPRY1, UBASH3B, CPA4, ONECUT2, TMEM205, PNPLA2, TIPRL, SFN, GADD45GIP1, COL28A1, RPL12, CHRM2, ZNF527, TNP1, SERPINB10, PCED1B, CAV1, RPL22, ZNF528, SH3GL2, SPACA7, STRADB, ARHGAP24, CCT4, SLC38A5, RFX6, OGT, CMIP, REEP6, UBE3D, AP1G2, GTF3C1, CD177, MPHOSPH6, AP4E1, FARSA, ST6GALNAC4, FKBPL, CHRM5, TLE2, CIAO2A, RBFOX3, SLC6A12, TNFRSF17, ENPP2, TTC12, MYH10, RPE, ELK3, CARF, TAP2, OSR2, TACC1, ELK4, SPEM2, ERP29, TOR1AIP2, NETO2, SLC4A9, SLC34A2, SOWAHD, ACACB, RMI2, GFPT1, NCKIPSD, MAPK3, UPK1A, ING4, MYO9A, TNRC6A, GREM2, PSMD1, GPRC5C, SMAD6, TNR, METTL4, FOLR2, KRTCAP3, CRTC1, PRKCG, XBP1, BAIAP3, ARHGAP11B, SLC6A6, BRD7, GLRX3, RIIAD1, MLF2, TSHZ2, FAM89B, REX1BD, BEX4, RBL1, FILIP1, ZNF677, CSGALNACT1, RTCA, MCM6, EPN3, KPNA4, ZNF469, TYMS, TRIM8, USP39, ACSL5, ZCCHC12, MPND, ANAPC2, C1RL, LMTK3, SMYD2, ACHE, LY96, CST1, NOG, FOXN2, CTSC, KLHL7, EID2B, LAIR1, CERS3, TEX13A, LGALS12, RASGRF1, MAPKAPK3, DIAPH3, DHRS7B, RAC3, SERPINB6, APOL1, ZG16B, PRKDC, ADGRG3, FEZF2, INKA1, SEMA4B, CFP, HEXIM2, SNX17, SMIM3, SLC10A2, METAP1, OTOR, MAN1A1, GIMAP6, CENPU, DNAJB4, PHGDH, PPARGC1A, OGDH, SLC16A5, VSIG10, CD180, SH3PXD2B, DMRT2, ZNF205, RPS4X, TGM5, HSD17B10, RBM48, NT5C1B, ARHGDIB, BAP1, UNC45A, LYNX1, OR5D14, ENTHD1, DISP3, ATP12A, VPS37C, CFAP77, ZNF366, SYT17, VIRMA, STK39, PTGS2, ARHGEF6, SNAPC1, SPMIP7, MALL, UNCX, SLC2A7, SDHC, POTEA, SERINC2, KNSTRN, TMEM132A, SLC71A2, TEAD4, CDC45, BMF, MYO1E, CCL26, SLC26A4, SETD1A, VLDLR, IDS, SRPX2, TJP1, LIFR, ARID4A, PRSS27, PNPLA7, GABRR3, KLK7, ZNF692, CXCR4, CCDC87, CSF3, FFAR2, SLC13A5, PRR23B, SLC6A7, OR4C46, PLEKHF1, DUSP26, ADK, FGD2, IFIT2, TLCD1, AFAP1, DTL, MFNG, RNF152, SLC9A3, FAM117A, B4GALT5, ARID3B, IER5, LOXL4, SMARCC1, SFRP4, POLD3, ZNF668, STX16, MYCN, HPS4, KBTBD11, PABIR2, POU4F2, DHFR, CRACR2B, GBP6, KCNK5, HBZ, TBC1D19, MCHR2, GNAI3, DMBT1, FURIN, RWDD4, SON, OXTR, ZNF766, CACYBP, DCLRE1A, KNL1, STRA6, ERICH6B, TMEM38A, SEMA4D, PTGFR, GMFB, SPRR4, COX8C, LYPD2, GPLD1, FGL1, IDH2, ZNF320, TTC39B, L1CAM, NCBP2L, SMYD1, TMBIM1, TMED2, SHISA2, F3, LAMTOR3, B3GAT1, TM7SF2, LSM14B, OR4A16, RAD17, PKP1, ORAI3, CAPN5, ALS2CL, MTBP, OR11H4, LIPG, CHEK1, OR2T6, LAMA3, MAN1C1, EIF4E2, ALAS2, ZNF550, PEX5L, NFS1, EPAS1, GABRE, DUT, MNDA, MTERF1, CYB561, COPS2, COX6A2, TRAPPC5, HSD3B7, CCL21, FLVCR2, TMEM131L, CHRNB3, TMEM71, ENDOU, YBX2, BIRC7, SOHLH1, ATF6, TRIM68, DSN1, HPS5, TIGAR, ZBTB4, BET1, TMCO6, R3HDM1, FETUB, TBP, MDM2, SPNS1, RPS26, AZIN1, TEDDM1, SCLT1, KLK11, C9, VXN, SFT2D3, PSTPIP2, TIMM44, RTKN, THBS1, STK17A, CCDC122, PRSS36, DAZL, RNF168, BMAL2, WASHC3, TMEM229B, EPB41L2, TSPAN1, SMIM23, CFAP70, FGA, CCDC102A, HSD17B8, TENM2, PIP4K2C, MGAT2, PLEKHH1, GLOD4, GTPBP4, CCDC125, EZH2, TMPRSS11B, EEF1A2, B3GALT4, COPB1, EPB41L1, CLC, AP1M1, FBXO15, HIF3A, NFE2L3, BAMBI, TNFRSF1B, ANKRD24, SYN3, RIMOC1, MAPK8IP2, TTC6, OSTN, TNC, ASTE1, SEMA6C, IARS2, PLXDC1, PACS2, GPR4, C11orf16, SNX5, AQP5, SRGAP2, ELMO3, TIMP3, ATP2B4, SLC38A8, PRDM2, EPDR1, GMPS, DIS3L, ACTA1, KISS1, MGLL, CH25H, NAE1, UFD1, ACTL9, TPX2, AHNAK, BMP10, TERB2, GJC3, POLE, CD47, ITGB7, CENPB, FAM219B, TTR, LRRC18, HCCS, RIMBP2, TPCN1, GJB3, C8G, ACSL4, KRTAP10-5, ST6GALNAC1, CSN1S1, MRPS2, WDTC1, UBE2T, SSBP3, MCM9, PRPSAP1, SGCB, CARHSP1, PALM3, S100A4, LRRC75B, PARP9, CALCOCO2, GPN3, BDKRB1, FGD6, FBXW9, HAS2, PCOLCE, COPS6, FAM170A, PLLP, ANKRD11, ZNF92, TMBIM6, RPF2, KIF13A, TUSC1, KIF24, KIF2C, TIMMDC1, ALDH1A3, ARHGAP45, ZIC2, RNF186, LRAT, BCL2L10, USP45, NUDT8, HDGFL3, OR6K3, GRN, TMC5, RAB43, PFDN1, IARS1, GK5, PCDH1, SLC20A1, ARHGEF37, ATAD5, EML3, IL17RC, TP53I3, DCTN4, ARSD, CD1E, SLC13A2, BIN1, HACL2, CPLX1, SLC4A11, MT1M, LARGE1, BRPF1, ZNF83, WRN, SF3A2, DEFB118, ADGRF1, CEP55, EFHC2, MELK, GPX5, CDHR5, CCDC61, WDR47, SLC25A23, ATXN7L1, CD68, MAGEB16, KLF8, IRF1, PLA1A, NT5E, CADM2, GPR15, CRISPLD2, TEX29, TCEA1, PCNP, DHX37, STAT4, CAPNS1, RAC1, RAD18, GATD3, SEC23A, ANP32E, ME2, GFRA1, TKTL2, HYCC1
Column: Data_Sheet_1.xlsx-AA_in_vitro-Unnamed_4
Caption: because the sample size was sufficient. Genes identified by different algorithms are shown in **Supplemental Data File 1**  Click here for additional data file

Paper: PMC6879454 (part 2 of 2)
